Paper: PMC8096504
Source: Rummagene, which extracts columns of genes from supplementary tables. Genes are given as human symbols even where the study used another organism, and not in the table's order.

Column: 10-1055-s-0040-1712482.nxml--Patient_ID
Caption: CA, USA 2 users. Mapping data and information about the CIs are shown in **Table 3**  Hearing device dataS1S2S3S4S5S6S7S8S9S10S11S12S13S14S15S16S17S18S19S20S21S22S23S24S25
Genes (13): PSMD1 RPS13 RPS15 RPS16 RPS17 RPS18 RPS19 RPS20 RPS21 RPS23 RPS24 RPS25 RPS5
